Paper: PMC2848563
Gene lists read by software from the paper's tables and supplementary files (Rummagene). Names were converted to human gene symbols, whatever the organism studied; row order is not kept.

Column: pone.0009747.s008.xls-Sheet1-Unnamed_1
Caption: genelists of the 1st and 2nd step predictors are shown in Tables S3 and **S4**  Genes included in 2nd step predictor.(0.02 MB XLS)  Click here for additional data file
Genes (34): ABLIM1 ARHGAP4 BCL2 CADM1 CADPS CCND1 DOCK2 DPP4 DUSP4 EIF4EBP1 G0S2 HFE HMGA1 ICAM3 IL2RG JAG1 MME MMP9 MT3 PMP22 PTH2R RIMBP2 RRM2 S100A3 SH2D2A SLC2A1 SNCA SSX1 SYT17 TBL2 TLE1 TRDMT1 UPP1 VTN

Column: pone.0009747.s007.xls-Sheet1-Unnamed_1
Caption: Table S1. The genelists of the 1st and 2nd step predictors are shown in **Tables S3**  Genes included in 1st step predictor.(0.04 MB XLS)  Click here for additional data file
Genes (137): A2M ABCB6 ACSL1 ACSL5 ACTG2 ADCY2 ADORA1 AGPAT5 AKAP6 AKT1 AOC3 AOPEP AP1S1 AP3B1 APC2 APEX1 ARMCX5 ASIC1 ATF5 ATP9B AUTS2 BBS1 BCL2L11 BLK BMP4 BST2 C1QB C8orf33 CAND2 CCDC93 CD47 CDH1 CDH3 CDK6 CELSR3 CFH CKMT2 CNN1 COL15A1 COL5A3 CRLF1 CSRP1 DAPK2 DDB2 DRG1 EFNB1 ERBB3 FABP4 FBXL7 FCN2 FGFR3 FOXF2 G0S2 GPM6B GRIK3 H2BC12 H2BC5 HBE1 HOXA4 HOXA5 HSPB7 IARS2 ICAM2 ICAM3 ID3 IGF1 INPPL1 ITGB3 ITGB4 ITPR3 JAG1 KDSR KLF1 KLK7 KLRC3 LTA LUM MAL MEIS2 MINK1 MLLT3 MOCS3 MYC MYLK MYO6 MYOZ1 NET1 NGF NR1H3 NRAP NRN1 NRXN3 OAS2 OLFM1 PADI2 PALMD PAMR1 PDPN PEG10 PELI2 PGD PGM1 PLXND1 PPARG PRAME PRPH PSMB5 PTCH1 PTPN13 RAB4A RAB8A RAMP1 RAMP2 RARA RBPMS RPL28 S100A13 SCARA3 SEH1L SIRT4 SLC22A11 SLC25A4 SLC5A1 SNX24 SOCS7 SPARCL1 SPEN SPTBN1 SRPX SV2C SVEP1 TFAP2A TLE4 TNS2 TREH WNT5A ZNF8
